Paper: PMC9700304
Gene lists read by software from the paper's tables and supplementary files (Rummagene). Names were converted to human gene symbols, whatever the organism studied; row order is not kept.

Column: main.pdf-3-Unnamed_0
Genes (7): GAPDH, GPX4, GSS, HMOX1, KEAP1, SLC7A11, TFRC
